Paper: PMC7188794
Gene lists read by software from the paper's tables and supplementary files (Rummagene). Names were converted to human gene symbols, whatever the organism studied; row order is not kept.

Column: 41598_2020_64031_MOESM1_ESM.docx-2-Locus
Caption: MetS score was not available for 3**1**  Supplementary Information
Genes (14): ALDH2 APOA1 APOA5 BUD13 CCDC63 CETP COLEC12 CTNNA3 GCKR KSR2 LPL MBNL1 RALYL ZPR1

Column: 41598_2020_64031_MOESM1_ESM.docx-6-Supplementary_Table_7_Association_of_markers_with_metabolic_syndrome_score_after_additionally_adjusting_for_BMI_in_children_of_IDEFICS_I_Family_study; 41598_2020_Article_64031.nxml--Locus
Caption: MetS score was not available for 3**1**  Supplementary Information
Genes (5): ACACB CETP FTO GNPDA2 SCG3
